Paper: PMC11963227
Gene lists read by software from the paper's tables and supplementary files (Rummagene). Names were converted to human gene symbols, whatever the organism studied; row order is not kept.

Column: FSB2-39-e70515-s012.xlsx-Feuil1-Supplementary_Table_2_qRT-PCR_primer_sequences
Genes (8): COL1A1 EFEMP1 FBLN2 FBLN5 FN1 GAPDH MMP9 TIMP3

Column: FSB2-39-e70515-s010.xlsx-Identified_proteins-Unnamed_1
Genes (182): A2M ADAMTSL1 ADAMTSL4 AEBP1 AGRN AGT AMBP ANGPTL2 ANGPTL4 ANGPTL6 ANXA11 ANXA6 ANXA7 ASPN BGN BMPER C1QB C1QC CCL19 CCL21 CCL28 CCN5 CHRD COL10A1 COL11A1 COL11A2 COL12A1 COL14A1 COL16A1 COL18A1 COL1A1 COL1A2 COL21A1 COL26A1 COL28A1 COL2A1 COL3A1 COL4A1 COL4A2 COL4A4 COL4A5 COL4A6 COL5A1 COL5A2 COL5A3 COL6A1 COL6A2 COL6A3 COL6A6 COL7A1 COL8A1 COL8A2 COL9A1 CRLF1 CTSB CTSD CTSG CTSH CTSS CTSZ CXCL12 CXCL13 DCN DPT EBI3 ECM1 EFEMP1 EFEMP2 EGFL7 ELANE ELN EMID1 EMILIN1 EMILIN2 EMILIN3 F2 F7 F9 FBLN1 FBLN2 FBLN5 FBN1 FBN2 FGA FGB FGG FLG FLG2 FN1 GDF6 HMCN1 HPX HRG HRNR HSPG2 HTRA1 IGFALS IGFBP3 IGFBP7 INHBC INHBE ITIH1 ITIH2 ITIH3 ITIH4 KNG1 LAMA2 LAMA3 LAMA4 LAMA5 LAMB1 LAMB2 LAMC1 LAMC2 LAMC3 LGALS1 LGALS4 LGI4 LOX LOXL1 LTBP1 LTBP2 LTBP3 LTBP4 LUM MASP2 MATN2 MEGF6 MFAP2 MFAP4 MFAP5 MFGE8 MMP28 MMRN1 MMRN2 NID1 NID2 NPNT OGN PAPLN PDGFD PLG PODN POSTN PRELP PRG2 PRG4 PXDN PXDNL S100A10 S100A8 S100A9 SEMA3B SERPINA1 SERPINA3 SERPINB12 SERPINC1 SERPINE2 SERPINF2 SERPING1 SERPINH1 SLPI SRPX SVEP1 TGFB1 TGFBI TGM2 THSD4 TIMP3 TINAGL1 TNC TNXB TSKU VCAN VTN VWA1 VWF WNT10A WNT11 WNT2B WNT4 WNT6

Column: FSB2-39-e70515-s010.xlsx-GSEA_NABA_ECM_IDs-Gene_stable_ID
Genes (1015): A2M A2ML1 ABI3BP ACAN ADAM10 ADAM11 ADAM12 ADAM15 ADAM17 ADAM18 ADAM19 ADAM2 ADAM20 ADAM21 ADAM22 ADAM23 ADAM28 ADAM29 ADAM30 ADAM32 ADAM33 ADAM7 ADAM8 ADAM9 ADAMDEC1 ADAMTS1 ADAMTS10 ADAMTS12 ADAMTS13 ADAMTS14 ADAMTS15 ADAMTS16 ADAMTS17 ADAMTS18 ADAMTS19 ADAMTS2 ADAMTS20 ADAMTS3 ADAMTS4 ADAMTS5 ADAMTS6 ADAMTS7 ADAMTS8 ADAMTS9 ADAMTSL1 ADAMTSL2 ADAMTSL3 ADAMTSL4 ADAMTSL5 ADIPOQ AEBP1 AGRN AGT AMBN AMBP AMELX AMELY AMH ANGPT1 ANGPT2 ANGPT4 ANGPTL1 ANGPTL2 ANGPTL3 ANGPTL4 ANGPTL5 ANGPTL6 ANGPTL7 ANXA1 ANXA10 ANXA11 ANXA13 ANXA2 ANXA3 ANXA4 ANXA5 ANXA6 ANXA7 ANXA8 ANXA8L1 ANXA9 AREG ARTN ASPN ASTL BCAN BDNF BGLAP BGN BMP1 BMP10 BMP15 BMP2 BMP3 BMP4 BMP5 BMP6 BMP7 BMP8A BMP8B BMPER BRINP2 BRINP3 BSPH1 BTC C17orf58 C1QA C1QB C1QC C1QL1 C1QL2 C1QL3 C1QL4 C1QTNF1 C1QTNF2 C1QTNF3 C1QTNF4 C1QTNF5 C1QTNF6 C1QTNF7 C1QTNF8 C1QTNF9 C1QTNF9B CBLN1 CBLN2 CBLN3 CBLN4 CCBE1 CCL1 CCL11 CCL13 CCL14 CCL15 CCL16 CCL17 CCL18 CCL19 CCL2 CCL20 CCL21 CCL22 CCL23 CCL24 CCL25 CCL26 CCL27 CCL28 CCL3 CCL3L3 CCL4 CCL4L2 CCL5 CCL7 CCL8 CCN1 CCN2 CCN3 CCN4 CCN5 CCN6 CD109 CD209 CDCP2 CELA1 CELA2A CELA2B CELA3A CELA3B CFC1 CFC1B CHAD CHADL CHRD CHRDL1 CHRDL2 CILP CILP2 CLC CLCF1 CLEC10A CLEC11A CLEC12A CLEC12B CLEC14A CLEC17A CLEC18A CLEC18B CLEC18C CLEC19A CLEC1A CLEC1B CLEC2A CLEC2B CLEC2D CLEC2L CLEC3A CLEC3B CLEC4A CLEC4C CLEC4D CLEC4E CLEC4F CLEC4G CLEC4M CLEC5A CLEC6A CLEC7A CLEC9A CNTF COCH COL10A1 COL11A1 COL11A2 COL12A1 COL13A1 COL14A1 COL15A1 COL16A1 COL17A1 COL18A1 COL19A1 COL1A1 COL1A2 COL20A1 COL21A1 COL22A1 COL23A1 COL24A1 COL25A1 COL26A1 COL27A1 COL28A1 COL2A1 COL3A1 COL4A1 COL4A2 COL4A3 COL4A4 COL4A5 COL4A6 COL5A1 COL5A2 COL5A3 COL6A1 COL6A2 COL6A3 COL6A5 COL6A6 COL7A1 COL8A1 COL8A2 COL9A1 COL9A2 COL9A3 COLEC10 COLEC11 COLEC12 COLQ COMP CPAMD8 CPN2 CRELD1 CRELD2 CRHBP CRIM1 CRIPTO CRISPLD1 CRISPLD2 CRLF1 CRLF3 CRNN CSF1 CSF2 CSF3 CSH1 CSH2 CSHL1 CSPG4 CSPG5 CST1 CST11 CST2 CST3 CST4 CST5 CST6 CST7 CST8 CST9 CST9L CSTA CSTB CSTL1 CTF1 CTHRC1 CTSA CTSB CTSC CTSD CTSE CTSF CTSG CTSH CTSK CTSL CTSO CTSS CTSV CTSW CTSZ CX3CL1 CXCL1 CXCL10 CXCL11 CXCL12 CXCL13 CXCL14 CXCL2 CXCL3 CXCL5 CXCL6 CXCL8 CXCL9 DCN DHH DMBT1 DMP1 DPT DSPP EBI3 ECM1 ECM2 EDA EDIL3 EFEMP1 EFEMP2 EGF EGFL6 EGFL7 EGFL8 EGFLAM EGLN1 EGLN2 EGLN3 ELANE ELFN1 ELFN2 ELN ELSPBP1 EMCN EMID1 EMILIN1 EMILIN2 EMILIN3 EPGN EPO EPYC EREG ESM1 EYS F10 F12 F13A1 F13B F2 F7 F9 FAM20A FAM20B FAM20C FASLG FBLN1 FBLN2 FBLN5 FBLN7 FBN1 FBN2 FBN3 FCN1 FCN2 FCN3 FGA FGB FGF1 FGF10 FGF11 FGF12 FGF13 FGF14 FGF16 FGF17 FGF18 FGF19 FGF2 FGF20 FGF21 FGF22 FGF23 FGF3 FGF4 FGF5 FGF6 FGF7 FGF8 FGF9 FGFBP1 FGFBP2 FGFBP3 FGG FGL1 FGL2 FLG FLG2 FLT3LG FMOD FN1 FNDC1 FNDC7 FNDC8 FRAS1 FREM1 FREM2 FREM3 FRZB FST FSTL1 FSTL3 GAS6 GDF1 GDF10 GDF11 GDF15 GDF2 GDF3 GDF5 GDF6 GDF7 GDF9 GDNF GH1 GH2 GLDN GPC1 GPC2 GPC3 GPC4 GPC5 GPC6 GREM1 GRIFIN HABP2 HAPLN1 HAPLN2 HAPLN3 HAPLN4 HBEGF HCFC1 HCFC2 HGF HGFAC HHIP HMCN1 HMCN2 HMSD HPSE HPSE2 HPX HRG HRNR HSPG2 HTRA1 HTRA3 HTRA4 HYAL1 HYAL2 HYAL3 HYAL4 IBSP IFNA1 IFNA10 IFNA13 IFNA14 IFNA16 IFNA17 IFNA2 IFNA21 IFNA4 IFNA5 IFNA6 IFNA7 IFNA8 IFNB1 IFNE IFNG IFNK IFNW1 IGF1 IGF2 IGFALS IGFBP1 IGFBP2 IGFBP3 IGFBP4 IGFBP5 IGFBP6 IGFBP7 IGFBPL1 IGSF10 IHH IL10 IL11 IL12A IL12B IL13 IL15 IL16 IL17A IL17B IL17C IL17D IL17F IL18 IL19 IL1A IL1B IL1RN IL2 IL20 IL22 IL23A IL24 IL25 IL26 IL3 IL34 IL36A IL36B IL36G IL36RN IL37 IL38 IL4 IL5 IL6 IL7 IL9 IMPG1 IMPG2 INHA INHBA INHBB INHBC INHBE INS INS-IGF2 INSL3 INSL5 INSL6 ISM1 ISM2 ITIH1 ITIH2 ITIH3 ITIH4 ITIH5 ITIH6 ITLN1 ITLN2 KAZALD1 KCP KERA KITLG KNG1 KY LAMA1 LAMA2 LAMA3 LAMA4 LAMA5 LAMB1 LAMB2 LAMB3 LAMB4 LAMC1 LAMC2 LAMC3 LEFTY1 LEFTY2 LEP LGALS1 LGALS12 LGALS13 LGALS14 LGALS16 LGALS2 LGALS3 LGALS4 LGALS7 LGALS8 LGALS9 LGALS9B LGALS9C LGALSL LGI1 LGI2 LGI3 LGI4 LIF LMAN1 LMAN1L LOX LOXL1 LOXL2 LOXL3 LOXL4 LPA LRG1 LTA LTB LTBP1 LTBP2 LTBP3 LTBP4 LUM MASP1 MASP2 MATN1 MATN2 MATN3 MATN4 MBL2 MDK MEGF10 MEGF11 MEGF6 MEGF8 MEGF9 MEP1A MEP1B MEPE MFAP1 MFAP2 MFAP3 MFAP4 MFAP5 MFGE8 MGP MMP1 MMP10 MMP11 MMP12 MMP13 MMP14 MMP15 MMP16 MMP17 MMP19 MMP2 MMP20 MMP21 MMP23B MMP24 MMP25 MMP26 MMP27 MMP28 MMP3 MMP7 MMP8 MMP9 MMRN1 MMRN2 MST1 MSTN MUC1 MUC12 MUC13 MUC15 MUC16 MUC17 MUC20 MUC21 MUC22 MUC3A MUC4 MUC5AC MUC5B MUC6 MUC7 MUCL1 MXRA5 NCAN NDNF NELL1 NELL2 NGF NGLY1 NID1 NID2 NODAL NPNT NRG1 NRG2 NRG3 NRG4 NRTN NTF3 NTF4 NTN1 NTN3 NTN4 NTN5 NTNG1 NTNG2 NYX OGFOD1 OGFOD2 OGN OIT3 OMD OPTC OSM OTOG OTOL1 OVGP1 P3H1 P3H2 P3H3 P4HA1 P4HA2 P4HA3 P4HTM PAMR1 PAPLN PAPPA PAPPA2 PARM1 PCOLCE PCOLCE2 PCSK5 PCSK6 PDGFA PDGFB PDGFC PDGFD PF4 PF4V1 PGF PI3 PIK3IP1 PLAT PLAU PLG PLOD1 PLOD2 PLOD3 PLXDC1 PLXDC2 PLXNA1 PLXNA2 PLXNA3 PLXNA4 PLXNB1 PLXNB2 PLXNB3 PLXNC1 PLXND1 PODN PODNL1 POMZP3 POSTN PPBP PRELP PRG2 PRG3 PRG4 PRL PRSS1 PRSS12 PRSS2 PRSS3 PSPN PTN PXDN PXDNL PZP REG1A REG1B REG3A REG3G REG4 RELN RPTN RSPO1 RSPO2 RSPO3 RSPO4 S100A1 S100A10 S100A11 S100A12 S100A13 S100A14 S100A16 S100A2 S100A3 S100A4 S100A5 S100A6 S100A7 S100A7A S100A8 S100A9 S100B S100G S100P S100Z SBSPON SCUBE1 SCUBE2 SCUBE3 SDC1 SDC2 SDC3 SDC4 SEMA3A SEMA3B SEMA3C SEMA3D SEMA3E SEMA3F SEMA3G SEMA4A SEMA4B SEMA4C SEMA4D SEMA4F SEMA4G SEMA5A SEMA5B SEMA6A SEMA6B SEMA6C SEMA6D SEMA7A SERPINA1 SERPINA10 SERPINA11 SERPINA12 SERPINA2 SERPINA3 SERPINA4 SERPINA5 SERPINA6 SERPINA7 SERPINA9 SERPINB1 SERPINB10 SERPINB11 SERPINB12 SERPINB13 SERPINB2 SERPINB3 SERPINB4 SERPINB5 SERPINB6 SERPINB7 SERPINB8 SERPINB9 SERPINC1 SERPIND1 SERPINE1 SERPINE2 SERPINE3 SERPINF1 SERPINF2 SERPING1 SERPINH1 SERPINI1 SERPINI2 SFRP1 SFRP2 SFRP4 SFRP5 SFTA2 SFTPA1 SFTPA2 SFTPB SFTPC SFTPD SHH SLIT1 SLIT2 SLIT3 SLPI SMOC1 SMOC2 SNED1 SPAM1 SPARC SPARCL1 SPOCK1 SPOCK2 SPOCK3 SPON1 SPON2 SPP1 SRGN SRPX SRPX2 ST14 SULF1 SULF2 SVEP1 TCHH TCHHL1 TECTA TECTB TGFA TGFB1 TGFB2 TGFB3 TGFBI TGM1 TGM2 TGM3 TGM4 TGM5 TGM6 TGM7 THBS1 THBS2 THBS3 THBS4 THPO THSD4 TIMP1 TIMP2 TIMP3 TIMP4 TINAG TINAGL1 TLL1 TLL2 TMPRSS15 TNC TNF TNFAIP6 TNFSF10 TNFSF11 TNFSF12 TNFSF13 TNFSF13B TNFSF14 TNFSF15 TNFSF18 TNFSF4 TNFSF8 TNFSF9 TNN TNR TNXB TPO TSKU TSPEAR USH2A VCAN VEGFA VEGFB VEGFC VIT VTN VWA1 VWA2 VWA3A VWA3B VWA5A VWA5B1 VWA5B2 VWA7 VWC2 VWC2L VWCE VWDE VWF WFIKKN1 WFIKKN2 WIF1 WNT1 WNT10A WNT10B WNT11 WNT16 WNT2 WNT2B WNT3 WNT3A WNT4 WNT5A WNT5B WNT6 WNT7A WNT7B WNT8A WNT8B WNT9A WNT9B XCL1 XCL2 ZFP91 ZP1 ZP2 ZP3 ZP4 ZPLD1

Column: FSB2-39-e70515-s010.xlsx-GSEA_NABA_ECM_IDs-Gene_name
Genes (1015): A2M A2ML1 ABI3BP ACAN ADAM10 ADAM11 ADAM12 ADAM15 ADAM17 ADAM18 ADAM19 ADAM2 ADAM20 ADAM21 ADAM22 ADAM23 ADAM28 ADAM29 ADAM30 ADAM32 ADAM33 ADAM7 ADAM8 ADAM9 ADAMDEC1 ADAMTS1 ADAMTS10 ADAMTS12 ADAMTS13 ADAMTS14 ADAMTS15 ADAMTS16 ADAMTS17 ADAMTS18 ADAMTS19 ADAMTS2 ADAMTS20 ADAMTS3 ADAMTS4 ADAMTS5 ADAMTS6 ADAMTS7 ADAMTS8 ADAMTS9 ADAMTSL1 ADAMTSL2 ADAMTSL3 ADAMTSL4 ADAMTSL5 ADIPOQ AEBP1 AGRN AGT AMBN AMBP AMELX AMELY AMH ANGPT1 ANGPT2 ANGPT4 ANGPTL1 ANGPTL2 ANGPTL3 ANGPTL4 ANGPTL5 ANGPTL6 ANGPTL7 ANXA1 ANXA10 ANXA11 ANXA13 ANXA2 ANXA3 ANXA4 ANXA5 ANXA6 ANXA7 ANXA8 ANXA8L1 ANXA9 AREG ARTN ASPN ASTL BCAN BDNF BGLAP BGN BMP1 BMP10 BMP15 BMP2 BMP3 BMP4 BMP5 BMP6 BMP7 BMP8A BMP8B BMPER BRINP2 BRINP3 BSPH1 BTC C17orf58 C1QA C1QB C1QC C1QL1 C1QL2 C1QL3 C1QL4 C1QTNF1 C1QTNF2 C1QTNF3 C1QTNF4 C1QTNF5 C1QTNF6 C1QTNF7 C1QTNF8 C1QTNF9 C1QTNF9B CBLN1 CBLN2 CBLN3 CBLN4 CCBE1 CCL1 CCL11 CCL13 CCL14 CCL15 CCL16 CCL17 CCL18 CCL19 CCL2 CCL20 CCL21 CCL22 CCL23 CCL24 CCL25 CCL26 CCL27 CCL28 CCL3 CCL3L3 CCL4 CCL4L2 CCL5 CCL7 CCL8 CCN1 CCN2 CCN4 CCN5 CCN6 CD109 CD209 CDCP2 CELA1 CELA2A CELA2B CELA3A CELA3B CFC1 CFC1B CHAD CHADL CHRD CHRDL1 CHRDL2 CILP CILP2 CLC CLCF1 CLEC10A CLEC11A CLEC12A CLEC12B CLEC14A CLEC17A CLEC18A CLEC18B CLEC18C CLEC19A CLEC1A CLEC1B CLEC2A CLEC2B CLEC2D CLEC2L CLEC3A CLEC3B CLEC4A CLEC4C CLEC4D CLEC4E CLEC4F CLEC4G CLEC4M CLEC5A CLEC6A CLEC7A CLEC9A CNTF COCH COL10A1 COL11A1 COL11A2 COL12A1 COL13A1 COL14A1 COL15A1 COL16A1 COL17A1 COL18A1 COL19A1 COL1A1 COL1A2 COL20A1 COL21A1 COL22A1 COL23A1 COL24A1 COL25A1 COL26A1 COL27A1 COL28A1 COL2A1 COL3A1 COL4A1 COL4A2 COL4A3 COL4A4 COL4A5 COL4A6 COL5A1 COL5A2 COL5A3 COL6A1 COL6A2 COL6A3 COL6A5 COL6A6 COL7A1 COL8A1 COL8A2 COL9A1 COL9A2 COL9A3 COLEC10 COLEC11 COLEC12 COLQ COMP CPAMD8 CPN2 CRELD1 CRELD2 CRHBP CRIM1 CRIPTO CRISPLD1 CRISPLD2 CRLF1 CRLF3 CRNN CSF1 CSF2 CSF3 CSH1 CSH2 CSHL1 CSPG4 CSPG5 CST1 CST11 CST2 CST3 CST4 CST5 CST6 CST7 CST8 CST9 CST9L CSTA CSTB CSTL1 CTF1 CTHRC1 CTSA CTSB CTSC CTSD CTSE CTSF CTSG CTSH CTSK CTSL CTSO CTSS CTSV CTSW CTSZ CX3CL1 CXCL1 CXCL10 CXCL11 CXCL12 CXCL13 CXCL14 CXCL2 CXCL3 CXCL5 CXCL6 CXCL8 CXCL9 DCN DHH DMBT1 DMP1 DPT DSPP EBI3 ECM1 ECM2 EDA EDIL3 EFEMP1 EFEMP2 EGF EGFL6 EGFL7 EGFL8 EGFLAM EGLN1 EGLN2 EGLN3 ELANE ELFN1 ELFN2 ELN ELSPBP1 EMCN EMID1 EMILIN1 EMILIN2 EMILIN3 EPGN EPO EPYC EREG ESM1 EYS F10 F12 F13A1 F13B F2 F7 F9 FAM20A FAM20B FAM20C FASLG FBLN1 FBLN2 FBLN5 FBLN7 FBN1 FBN2 FBN3 FCN1 FCN2 FCN3 FGA FGB FGF1 FGF10 FGF11 FGF12 FGF13 FGF14 FGF16 FGF17 FGF18 FGF19 FGF2 FGF20 FGF21 FGF22 FGF23 FGF3 FGF4 FGF5 FGF6 FGF7 FGF8 FGF9 FGFBP1 FGFBP2 FGFBP3 FGG FGL1 FGL2 FLG FLG2 FLT3LG FMOD FN1 FNDC1 FNDC7 FNDC8 FRAS1 FREM1 FREM2 FREM3 FRZB FST FSTL1 FSTL3 GAS6 GDF1 GDF10 GDF11 GDF15 GDF2 GDF3 GDF5 GDF6 GDF7 GDF9 GDNF GH1 GH2 GLDN GPC1 GPC2 GPC3 GPC4 GPC5 GPC6 GREM1 GRIFIN HABP2 HAPLN1 HAPLN2 HAPLN3 HAPLN4 HBEGF HCFC1 HCFC2 HGF HGFAC HHIP HMCN1 HMCN2 HMSD HPSE HPSE2 HPX HRG HRNR HSPG2 HTRA1 HTRA3 HTRA4 HYAL1 HYAL2 HYAL3 HYAL4 IBSP IFNA1 IFNA10 IFNA13 IFNA14 IFNA16 IFNA17 IFNA2 IFNA21 IFNA4 IFNA5 IFNA6 IFNA7 IFNA8 IFNB1 IFNE IFNG IFNK IFNW1 IGF1 IGF2 IGFALS IGFBP1 IGFBP2 IGFBP3 IGFBP4 IGFBP5 IGFBP6 IGFBP7 IGFBPL1 IGSF10 IHH IL10 IL11 IL12A IL12B IL13 IL15 IL16 IL17A IL17B IL17C IL17D IL17F IL18 IL19 IL1A IL1B IL1RN IL2 IL20 IL22 IL23A IL24 IL25 IL26 IL3 IL34 IL36A IL36B IL36G IL36RN IL37 IL38 IL4 IL5 IL6 IL7 IL9 IMPG1 IMPG2 INHA INHBA INHBB INHBC INHBE INS INS-IGF2 INSL3 INSL5 INSL6 ISM1 ISM2 ITIH1 ITIH2 ITIH3 ITIH4 ITIH5 ITIH6 ITLN1 ITLN2 KAZALD1 KCP KERA KITLG KNG1 KY LAMA1 LAMA2 LAMA3 LAMA4 LAMA5 LAMB1 LAMB2 LAMB3 LAMB4 LAMC1 LAMC2 LAMC3 LEFTY1 LEFTY2 LEP LGALS1 LGALS12 LGALS13 LGALS14 LGALS16 LGALS2 LGALS3 LGALS4 LGALS7 LGALS8 LGALS9 LGALS9B LGALS9C LGALSL LGI1 LGI2 LGI3 LGI4 LIF LMAN1 LMAN1L LOX LOXL1 LOXL2 LOXL3 LOXL4 LPA LRG1 LTA LTB LTBP1 LTBP2 LTBP3 LTBP4 LUM MASP1 MASP2 MATN1 MATN2 MATN3 MATN4 MBL2 MDK MEGF10 MEGF11 MEGF6 MEGF8 MEGF9 MEP1A MEP1B MEPE MFAP1 MFAP2 MFAP3 MFAP4 MFAP5 MFGE8 MGP MMP1 MMP10 MMP11 MMP12 MMP13 MMP14 MMP15 MMP16 MMP17 MMP19 MMP2 MMP20 MMP21 MMP23B MMP24 MMP25 MMP26 MMP27 MMP28 MMP3 MMP7 MMP8 MMP9 MMRN1 MMRN2 MST1 MSTN MUC1 MUC12 MUC13 MUC15 MUC16 MUC17 MUC2 MUC20 MUC21 MUC22 MUC3A MUC4 MUC5AC MUC5B MUC6 MUC7 MUCL1 MXRA5 NCAN NDNF NELL1 NELL2 NGF NGLY1 NID1 NID2 NODAL NPNT NRG1 NRG2 NRG3 NRG4 NRTN NTF3 NTF4 NTN1 NTN3 NTN4 NTN5 NTNG1 NTNG2 NYX OGFOD1 OGFOD2 OGN OIT3 OMD OPTC OSM OTOG OTOL1 OVGP1 P3H1 P3H2 P3H3 P4HA1 P4HA2 P4HA3 P4HTM PAMR1 PAPLN PAPPA PAPPA2 PARM1 PCOLCE PCOLCE2 PCSK5 PCSK6 PDGFA PDGFB PDGFC PDGFD PF4 PF4V1 PGF PI3 PIK3IP1 PLAT PLAU PLG PLOD1 PLOD2 PLOD3 PLXDC1 PLXDC2 PLXNA1 PLXNA2 PLXNA3 PLXNA4 PLXNB1 PLXNB2 PLXNB3 PLXNC1 PLXND1 PODN PODNL1 POMZP3 POSTN PPBP PRELP PRG2 PRG3 PRG4 PRL PRSS1 PRSS12 PRSS2 PRSS3 PSPN PTN PXDN PXDNL PZP REG1A REG1B REG3A REG3G REG4 RELN RPTN RSPO1 RSPO2 RSPO3 RSPO4 S100A1 S100A10 S100A11 S100A12 S100A13 S100A14 S100A16 S100A2 S100A3 S100A4 S100A5 S100A6 S100A7 S100A7A S100A8 S100A9 S100B S100G S100P S100Z SBSPON SCUBE1 SCUBE2 SCUBE3 SDC1 SDC2 SDC3 SDC4 SEMA3A SEMA3B SEMA3C SEMA3D SEMA3E SEMA3F SEMA3G SEMA4A SEMA4B SEMA4C SEMA4D SEMA4F SEMA4G SEMA5A SEMA5B SEMA6A SEMA6B SEMA6C SEMA6D SEMA7A SERPINA1 SERPINA10 SERPINA11 SERPINA12 SERPINA2 SERPINA3 SERPINA4 SERPINA5 SERPINA6 SERPINA7 SERPINA9 SERPINB1 SERPINB10 SERPINB11 SERPINB12 SERPINB13 SERPINB2 SERPINB3 SERPINB4 SERPINB5 SERPINB6 SERPINB7 SERPINB8 SERPINB9 SERPINC1 SERPIND1 SERPINE1 SERPINE2 SERPINE3 SERPINF1 SERPINF2 SERPING1 SERPINH1 SERPINI1 SERPINI2 SFRP1 SFRP2 SFRP4 SFRP5 SFTA2 SFTPA1 SFTPA2 SFTPB SFTPC SFTPD SHH SLIT1 SLIT2 SLIT3 SLPI SMOC1 SMOC2 SNED1 SPAM1 SPARC SPARCL1 SPOCK1 SPOCK2 SPOCK3 SPON1 SPON2 SPP1 SRGN SRPX SRPX2 ST14 SULF1 SULF2 SVEP1 TCHH TCHHL1 TECTA TECTB TGFA TGFB1 TGFB2 TGFB3 TGFBI TGM1 TGM2 TGM3 TGM4 TGM5 TGM6 TGM7 THBS1 THBS2 THBS3 THBS4 THPO THSD4 TIMP1 TIMP2 TIMP3 TIMP4 TINAG TINAGL1 TLL1 TLL2 TMPRSS15 TNC TNF TNFAIP6 TNFSF10 TNFSF11 TNFSF12 TNFSF13 TNFSF13B TNFSF14 TNFSF15 TNFSF18 TNFSF4 TNFSF8 TNFSF9 TNN TNR TNXB TPO TSKU TSPEAR USH2A VCAN VEGFA VEGFB VEGFC VIT VTN VWA1 VWA2 VWA3A VWA3B VWA5A VWA5B1 VWA5B2 VWA7 VWC2 VWC2L VWCE VWDE VWF WFIKKN1 WFIKKN2 WIF1 WNT1 WNT10A WNT10B WNT11 WNT16 WNT2 WNT2B WNT3 WNT3A WNT4 WNT5A WNT5B WNT6 WNT7A WNT7B WNT8A WNT8B WNT9A WNT9B XCL1 XCL2 ZFP91 ZP1 ZP2 ZP3 ZP4 ZPLD1

Column: FSB2-39-e70515-s010.xlsx-MS_proteinGroups_values-Gene_names
Genes (982): A1CF A2M ABAT ABCC6 ABCD3 ABCF1 ABCF3 ABHD14B ABLIM3 ACAA1 ACAA2 ACAD11 ACADM ACADS ACADSB ACADVL ACAT1 ACOX1 ACOX2 ACSF2 ACSF3 ACSL1 ACSL5 ACSM2A ACSM2B ACSM3 ACSM5 ACSS2 ACTN1 ACTN4 ACTR2 ADAMTSL1 ADAMTSL4 ADH1A ADH1B ADH1C ADH4 ADH5 ADH6 AEBP1 AFDN AGL AGRN AGT AGXT AHNAK AIFM1 AK4 AKR1A1 AKR1C1 AKR1C4 AKR1D1 AKR7A3 ALAD ALB ALDH18A1 ALDH1A1 ALDH1B1 ALDH1L1 ALDH2 ALDH3A2 ALDH4A1 ALDH5A1 ALDH6A1 ALDH8A1 ALDOB AMBP ANGPTL2 ANGPTL4 ANGPTL6 ANGPTL8 ANKRD13B ANXA11 ANXA6 ANXA7 AOC3 AOX1 AP2M1 AP3D1 APCS APOA1 APOA4 APOB APOE APOH APPL1 APRT ARF6 ARG1 ARSB ASAH1 ASL ASPG ASPN ASS1 ATP5F1A ATP5F1B ATP5F1C ATP5ME ATP5MG ATP5MK ATP6V1D BAIAP2 BDH1 BGN BHLHE40 BHMT BHMT2 BLVRB BMP2K BMPER BTF3 BZW1 C1QB C1QBP C1QC C2orf72 C3 C4B C4BPA C5 C6 C7 C8A C8B C8G C9 CA1 CALD1 CAND1 CANX CAPZB CARHSP1 CASP14 CAT CAV1 CAVIN1 CBR1 CBS CC2D1A CC2D2B CCL19 CCL21 CCL28 CCN5 CCT2 CCT3 CCT4 CCT6A CCT7 CCT8 CD55 CD81 CD8A CDC42BPB CDH1 CDH2 CDSN CENPV CERS2 CES1 CFB CFH CFHR1 CFHR2 CFHR5 CFTR CGN CGNL1 CHDH CHL1 CHRD CHST13 CHST14 CHST4 CISD1 CISD3 CLPX CLTC CLU CMA1 CNBP CNDP2 CNN2 CNN3 CNOT12 CNP COASY COBLL1 COL10A1 COL11A1 COL11A2 COL12A1 COL14A1 COL16A1 COL18A1 COL1A1 COL1A2 COL21A1 COL26A1 COL28A1 COL2A1 COL3A1 COL4A1 COL4A2 COL4A4 COL4A5 COL4A6 COL5A1 COL5A2 COL5A3 COL6A1 COL6A2 COL6A3 COL6A6 COL7A1 COL8A1 COL8A2 COL9A1 COMT COPA COPB2 COPG1 COQ8A COX5A COX5B COX6B1 COX6C COX7A2 COX7C COXFA4 CP CPA3 CPB2 CPS1 CPSF6 CPT1A CPT2 CPZ CRAT CREG1 CRIP2 CRKL CRLF1 CRYZ CSNK1A1 CTNNA1 CTNNA2 CTNNB1 CTNND1 CTSB CTSD CTSG CTSH CTSS CTSZ CTTN CXCL12 CXCL13 CYB5A CYB5B CYB5R3 CYC1 CYCS CYP1A2 CYP27A1 CYP2C8 CYP2C9 CYP2E1 CYP4A11 CYP8B1 DAD1 DBNL DCN DCXR DDI2 DDX17 DDX5 DDX6 DECR1 DECR2 DERL1 DHCR7 DHRS1 DHX9 DLD DMD DMGDH DNAJB9 DNASE1L3 DNASE2 DNM1L DNM2 DNPH1 DPT DPYS DPYSL2 DSC1 DSC3 DSG1 DSG2 DSP DTX3L DUSP3 DYNC1H1 EBI3 EBP ECH1 ECHDC2 ECHS1 ECI2 ECM1 EDARADD EEF1G EEF2 EFCC1 EFEMP1 EFEMP2 EGFL7 EHD3 EHHADH EI24 EIF2B4 EIF4B EIF4G1 EIF4G2 EIF4H ELANE ELL2 ELN EMID1 EMILIN1 EMILIN2 EMILIN3 EML4 ENO3 EPAS1 EPHX1 EPHX2 EPS8L2 EPX ESYT1 ETFA ETFB EWSR1 EXOC8 F2 F7 F9 FABP1 FAM107B FAM120A FAM151A FAM180A FARP1 FARP2 FASN FASTKD4 FBL FBLN1 FBLN2 FBLN5 FBN1 FBN2 FEN1 FGA FGB FGD1 FGG FJX1 FLG FLG2 FLNA FLNB FMO3 FMO5 FN1 FTCD FTL FUBP1 FUBP3 FUS FYRD1 GAA GAL3ST4 GALK1 GAPDH GATD3 GATM GBE1 GBP1 GCA GCAT GCDH GCN1 GDF6 GGH GJB1 GLDC GLS2 GLYAT GLYATL1 GLYCTK GOLGA2 GOLGB1 GOT1 GOT2 GPX1 GPX2 GPX3 GPX4 GRHPR GRK7 GSDMD GSN GSPT2 GSR GSTK1 GSTP1 GUSB GYG2 GYS2 H1-0 H1-10 H4C1 HACD3 HADHA HADHB HBB HBD HDAC6 HDHD5 HDLBP HGH1 HGS HLA-DRA HMCN1 HMGCL HMGCS2 HNRNPA2B1 HNRNPA3 HNRNPC HNRNPD HNRNPF HNRNPH1 HNRNPH3 HNRNPK HNRNPL HNRNPM HNRNPR HNRNPU HP1BP3 HPD HPGD HPX HRG HRNR HSD11B1 HSD17B10 HSD17B13 HSD17B2 HSD17B4 HSD17B6 HSD17B8 HSDL2 HSP90AA1 HSP90AB1 HSP90B1 HSPA4 HSPA5 HSPA8 HSPA9 HSPB1 HSPD1 HSPE1 HSPG2 HTRA1 HUS1B IBA57 IDH1 IDH2 IDH3A IGFALS IGFBP3 IGFBP7 IL17REL ILK IMPDH2 INHBC INHBE IQGAP2 ITGA1 ITGB1 ITIH1 ITIH2 ITIH3 ITIH4 ITPR2 JAGN1 JUP KCTD12 KDELR1 KHSRP KLKB1 KNG1 KPRP KRT1 KRT10 KRT14 KRT16 KRT17 KRT18 KRT2 KRT3 KRT5 KRT6A KRT6C KRT78 KRT8 KRT80 KRT9 KTN1 LAMA2 LAMA3 LAMA4 LAMA5 LAMB1 LAMB2 LAMC1 LAMC2 LAMC3 LAMP2 LANCL1 LASP1 LBP LBR LDHA LDHD LECT2 LGALS1 LGALS4 LGI4 LIPC LMNA LONP1 LONP2 LOX LOXL1 LPCAT3 LRPPRC LRRC17 LRRC47 LRRC59 LRRFIP2 LRRIQ1 LTBP1 LTBP2 LTBP3 LTBP4 LUM LYZ MACF1 MAN1B1 MAOA MAOB MAP1A MAPRE2 MASP2 MAT1A MATN2 MATR3 MCCC1 MDH2 MED17 MED24 MEGF6 MEST METRN METRNL MFAP2 MFAP4 MFAP5 MFGE8 MFNG MGAT1 MGMT MGST1 MGST2 MGST3 MIER2 MLEC MMP23B MMP28 MMRN1 MMRN2 MNDA MON2 MPC2 MPO MPST MRC2 MSH6 MT-ATP6 MT-CO2 MT-ND4 MT-ND5 MTCH2 MTHFD1 MTIF2 MVK MYADM MYH10 MYH11 MYH14 MYH9 MYL6 MYL7 MYO18A MYO1B MYO1C MYO1D MYO6 NACA NADK2 NAGS NAT8 NCK1 NDUFA11 NDUFA13 NDUFA9 NDUFAB1 NDUFB4 NDUFS1 NHERF2 NID1 NID2 NNT NONO NOP58 NPM1 NPNT NPW NSFL1C NTPCR NUBP2 NUDT5 OBSCN ODF2 OGDHL OGN OLFML1 OLFML3 OPLAH OSTC OTC OTUB1 OXSR1 P4HB PAH PALLD PALM3 PALMD PAPLN PAPSS2 PARP9 PBLD PC PCBP1 PCCB PCK1 PCK2 PCNT PCSK9 PCYT2 PDCD6IP PDE4DIP PDGFD PDIA6 PDLIM1 PDLIM5 PDLIM7 PECR PEG10 PEMT PFKL PFN1 PGK1 PGLYRP2 PGM1 PGRMC1 PHB1 PHB2 PHGDH PIPOX PKLR PKM PKP1 PKP2 PLA2G2A PLAC9 PLEC PLEKHA7 PLEKHN1 PLG PLIN3 PLPBP PLS3 PMVK PODN POF1B POLDIP2 POR POSTN PPIB PPIG PPL PPP1R7 PPP2R1A PRDX1 PRDX2 PRDX3 PRDX4 PRDX5 PRDX6 PRELP PRG2 PRG4 PRKAA1 PRKAG3 PRKCSH PRKDC PRODH2 PROS1 PRSS23 PSAP PSMB3 PSMC6 PTBP1 PTDSS1 PTGR1 PTK2 PTX3 PURA PXDN PXDNL PXMP2 PYCARD QKI QSOX1 RACK1 RAD23B RARRES2 RBM14 RBM39 RCC2 RDH16 REEP6 RELA RNASE3 RNASE4 RNASET2 RPL11 RPL14 RPL15 RPL18 RPL18A RPL19 RPL23 RPL24 RPL30 RPL35 RPL4 RPL5 RPL6 RPL7 RPLP2 RPN1 RPS11 RPS13 RPS15A RPS20 RPS23 RPS24 RPS28 RPS3 RPS5 RPS6 RPS8 RPS9 RPSA RRBP1 RSL1D1 S100A10 S100A8 S100A9 SAMHD1 SARDH SBSN SCP2 SCPEP1 SCRIB SCYL1 SDHA SDHB SDHC SDS SEC13 SEC23A SEC23IP SEC24A SEC24B SEC24C SEC24D SEC31A SELENBP1 SEMA3B SEPHS2 SERPINA1 SERPINA3 SERPINB12 SERPINC1 SERPINE2 SERPINF2 SERPING1 SERPINH1 SF1 SFPQ SFXN1 SH2D3A SH3GL1 SHMT1 SHMT2 SIAE SLC25A11 SLC25A13 SLC25A20 SLC25A3 SLC27A2 SLC27A5 SLC2A2 SLC39A14 SLC4A1 SLPI SND1 SNRPD2 SNRPD3 SNTB1 SORBS1 SORBS2 SORD SPATA6L SPCS1 SPMAP2 SPP2 SPTAN1 SPTBN1 SPTBN2 SQOR SRP14 SRPRA SRPX SRRM1 SRSF1 SRSF3 SRSF5 SRSF7 SSBP1 SSR4 STAB1 STAT1 STAT2 STAT3 STAT6 STOM STT3A STXBP5 SUB1 SUCLG2 SULT2A1 SURF4 SVEP1 TAF15 TAGLN TAGLN2 TARS2 TAT TCEA3 TCP1 TECR TF TFG TGFB1 TGFB1I1 TGFBI TGM2 THNSL1 THRAP3 THSD4 TIMP3 TINAGL1 TJP2 TLN1 TM7SF2 TMCO1 TMEM205 TMEM256 TMEM33 TMEM97 TMT1A TNC TNS1 TNS2 TNS3 TNXB TOLLIP TPI1 TPP1 TRAP1 TRIM25 TRIP11 TRMT112 TSFM TSKS TSKU TST TTC36 TTC38 TTLL12 TTPA TTR TUBA1B TUBA1C TUBA4A TUBB TUBB3 TUBB4A TUBB4B TUBB6 TUBB8 TUFM TXN TXNDC5 U2AF1 U2AF2 UBA1 UBTF UGDH UGP2 UGT2B7 UPF1 UQCR10 UQCRC1 UQCRC2 UQCRQ URB1 USO1 USP5 USP9X UTF1 UTRN VARS1 VCAN VCL VCP VDAC1 VIM VKORC1 VTN VWA1 VWA8 VWF WDR1 WNT10A WNT11 WNT2B WNT4 WNT6 YWHAG ZFAND2A ZFR ZNF22 ZNF469

Column: FSB2-39-e70515-s003.xlsx-Gene_Symbol_Identification-Alias_es_interactor_A
Genes (30): ACAN ATN1 BCAN COL18A1 COL4A2 COL4A4 COL8A1 ELN FBLN2 FBN1 FBXW5 FN1 HSD3B7 HSPG2 ITGB3 JOSD1 LAMA1 LAMA5 LCE3D MFAP1 MFAP2 NID1 OTX1 PRELP TNKS2 VCAN VTN ZNF408 ZNF414 ZYX

Column: FSB2-39-e70515-s003.xlsx-Gene_Symbol_Identification-Alias_es_interactor_B
Genes (21): BCAN COL4A1 COL4A3 COL4A5 COL4A6 ELN EMILIN1 FBLN2 FBN1 FBN2 FN1 HOXA1 HSPG2 LAMA1 LAMA5 LAMC2 MFAP3 MFAP4 MFAP5 NUFIP2 TFAP2C

Column: FSB2-39-e70515-s003.xlsx-43_unique_PPI-Alias_es_interactor_B; FSB2-39-e70515-s003.xlsx-David_annotation-From
Genes (43): ACAN ATN1 BCAN COL18A1 COL4A1 COL4A2 COL4A3 COL4A4 COL4A5 COL4A6 COL8A1 ELN EMILIN1 FBLN2 FBN1 FBN2 FBXW5 FN1 HOXA1 HSD3B7 HSPG2 ITGB3 JOSD1 LAMA1 LAMA5 LAMC2 LCE3D MFAP1 MFAP2 MFAP3 MFAP4 MFAP5 NID1 NUFIP2 OTX1 PRELP TFAP2C TNKS2 VCAN VTN ZNF408 ZNF414 ZYX

Column: FSB2-39-e70515-s015.xlsx-Gene_Symbol_Identification-Alias_es_interactor_A
Genes (84): ANG APOD ARAF ATN1 ATXN7 AZGP1 BAG4 BAG5 BAG6 BIN2 CACNA1A CACNA1C CIT CLPP CRYBA4 CYSRT1 DYRK1A ECM1 EFEMP1 ELN EMILIN1 ENG ENO1 ERRFI1 FAM110A FBLN1 FBN2 GFI1B GPX1 HOXA1 HSD3B7 HTRA1 HTT HYOU1 IGFBP6 KHDRBS1 KRTAP19-2 KRTAP21-2 KRTAP6-1 LCE1C LCE2C LCE3A LCE3D MEOX2 MFAP1 MFAP2 MFAP3 MFAP4 MFAP5 MKRN3 MOV10 MSRB3 NLGN3 NOS3 NR4A3 NXF1 OCLN PDIA3 POLR3C PROP1 RAF1 RERE RIC8A SDF2L1 SERPINH1 SGTA SHANK3 SHMT2 SLPI SOCS6 SP1 TFAP2C TIMP3 TNIP1 TRAF2 TXNDC5 UBQLN2 VTN ZNF316 ZNF324 ZNF628 ZNF747 ZNF778 ZSCAN21

Column: FSB2-39-e70515-s015.xlsx-Gene_Symbol_Identification-Alias_es_interactor_B
Genes (98): ANAPC11 ANXA2 ANXA3 ANXA5 APOD ARAF ATN1 ATXN7 AZGP1 BAG4 BAG5 BAG6 BIN2 CACNA1C CALR CLPP CRTAC1 CYSRT1 DDIAS DNAJC10 E4F1 ECM1 EFEMP1 EGFL7 ERRFI1 ESR2 FAM110A FBLN1 FBN1 GFI1B GLI4 HOXA1 HSD3B7 HSP90B1 HSPA5 HTRA1 IGFBP6 KHDRBS1 KRTAP19-2 KRTAP21-2 KRTAP6-1 LAMB2 LCE1C LCE2C LCE3A LCE3D LTBP1 LTBP3 MAGEA3 MEOX2 MSRB3 NLGN3 NOS3 NR4A3 NUFIP2 OTX1 P4HA1 P4HB PDIA3 PDIA4 POLR3C POLR3G PPIB PROP1 PUM1 RCN1 RERE RIC8A SGTA SHANK3 SLPI SOCS6 TGFB1 TGFB2 TMSB10 TNIP1 TRAF2 TXNDC5 UBQLN2 UGGT1 ZBTB9 ZNF136 ZNF316 ZNF324 ZNF358 ZNF398 ZNF408 ZNF444 ZNF460 ZNF627 ZNF628 ZNF646 ZNF669 ZNF696 ZNF747 ZNF768 ZNF791 ZSCAN21

Column: FSB2-39-e70515-s015.xlsx-129_unique_PPI-Alias_es_interactor_A; FSB2-39-e70515-s015.xlsx-David_annotation-From
Genes (128): ANAPC11 ANG ANXA2 ANXA3 ANXA5 APOD ARAF ATN1 ATXN7 AZGP1 BAG4 BAG5 BAG6 BIN2 CACNA1A CACNA1C CALR CIT CLPP CRTAC1 CRYBA4 CYSRT1 DDIAS DNAJC10 DYRK1A E4F1 ECM1 EGFL7 ELN EMILIN1 ENG ENO1 ERRFI1 ESR2 FAM110A FBLN1 FBN1 FBN2 GFI1B GLI4 GPX1 HOXA1 HSD3B7 HSP90B1 HSPA5 HTRA1 HTT HYOU1 IGFBP6 KHDRBS1 KRTAP19-2 KRTAP21-2 KRTAP6-1 LAMB2 LCE1C LCE2C LCE3A LCE3D LTBP1 LTBP3 MAGEA3 MEOX2 MFAP1 MFAP2 MFAP3 MFAP4 MFAP5 MKRN3 MOV10 MSRB3 NLGN3 NOS3 NR4A3 NUFIP2 NXF1 OCLN OTX1 P4HA1 P4HB PDIA3 PDIA4 POLR3C POLR3G PPIB PROP1 PUM1 RAF1 RCN1 RERE RIC8A SDF2L1 SERPINH1 SGTA SHANK3 SHMT2 SLPI SOCS6 SP1 TFAP2C TGFB1 TGFB2 TIMP3 TMSB10 TNIP1 TRAF2 TXNDC5 UBQLN2 UGGT1 VTN ZBTB9 ZNF136 ZNF316 ZNF324 ZNF358 ZNF398 ZNF408 ZNF444 ZNF460 ZNF627 ZNF628 ZNF646 ZNF669 ZNF696 ZNF747 ZNF768 ZNF778 ZNF791 ZSCAN21

Column: FSB2-39-e70515-s006.xlsx-Gene_Symbol_Identification-Alias_es_interactor_A
Genes (29): ATN1 CEP57 DNAJC10 EFEMP2 FBLN5 FBN1 FGFR3 GDF11 GFI1B GRN IQCN ITM2B LOXL1 LPA LTBP2 NUFIP2 PAXIP1 SOD3 SPRED1 TFAP2C TKTL2 TOP3B VTN WFS1 ZFP41 ZNF320 ZNF331 ZNF408 ZNF550

Column: FSB2-39-e70515-s006.xlsx-Gene_Symbol_Identification-Alias_es_interactor_B
Genes (149): APPBP2 ARID1B ASPH ATF7 ATN1 CBX4 CCDC8 CEP57 CHD8 CHEK1 CILP2 COMMD3-BMI1 CREB5 CUL7 DGCR8 DISC1 DNAJC10 DUSP11 DYRK1A EED EFEMP2 EGFL7 ELN EMILIN1 EMILIN2 EMILIN3 FAM120A FAM76B FBLN1 FBLN5 FBN1 FBN2 FGFR3 FOXF1 FOXF2 FOXG1 FOXK1 GFI1B GRN GTSE1 HIC2 HOXA1 HOXB3 HOXC9 HRG IGFL3 IQCN IQSEC1 JUN KIF18B KIF1B KLHDC2 KLHDC3 KRABD3 LAMA5 LOX LOXL1 LPA LTBP1 LTBP2 MAGEA3 MAP7 MEOX2 MFAP1 MFAP2 MFAP3 MFAP4 MFAP5 NUFIP2 OTX1 PATZ1 PAXIP1 PCGF2 PEAK1 PHC3 POLR1A POLR1E POLR2A POLR2I POLRMT POM121 PRNP PRR14L PRRC2B RAD54L2 RBPMS2 RECQL4 RECQL5 RNF11 RPL10 SECISBP2L SENP5 SLX4IP SMOC1 SOD3 SPRED1 ST14 SUPT7L TAF9B TFAP2C TGFB1 TKTL2 TOP3B TRIM68 TRIP13 TRMT2B TRMT61B TTLL5 WFS1 YRDC ZBED4 ZBTB3 ZBTB34 ZBTB4 ZBTB44 ZBTB9 ZFP41 ZIC2 ZNF136 ZNF235 ZNF253 ZNF273 ZNF282 ZNF324 ZNF407 ZNF408 ZNF430 ZNF440 ZNF444 ZNF45 ZNF460 ZNF492 ZNF518A ZNF550 ZNF620 ZNF627 ZNF696 ZNF724 ZNF737 ZNF74 ZNF746 ZNF747 ZNF76 ZNF764 ZNF77 ZNF8 ZNF865 ZNHIT6 ZXDB

Column: FSB2-39-e70515-s006.xlsx-158_unique_PPIs-Alias_es_interactor_A
Genes (29): ATN1 CEP57 DNAJC10 EFEMP2 FBLN5 FBN1 FGFR3 GDF11 GFI1B GRN IQCN ITM2B LOXL1 LPA LTBP2 NUFIP2 PAXIP1 SOD1 SPRED1 TFAP2C TKTL2 TOP3B VTN WFS1 ZFP41 ZNF320 ZNF331 ZNF408 ZNF550

Column: FSB2-39-e70515-s006.xlsx-158_unique_PPIs-Alias_es_interactor_B
Genes (146): APPBP2 ARID1B ASPH ATF7 ATN1 CBX4 CCDC8 CEP57 CHD8 CHEK1 CILP2 COMMD3-BMI1 CREB5 CUL7 DGCR8 DISC1 DNAJC10 DUSP11 DYRK1A EED EFEMP2 EGFL7 ELN EMILIN1 EMILIN2 EMILIN3 FAM120A FAM76B FBLN1 FBLN5 FBN1 FBN2 FGFR3 FOXF1 FOXF2 FOXG1 FOXK1 GFI1B GRN GTSE1 HIC2 HOXA1 HOXB3 HOXC9 HRG IGFL3 IQCN IQSEC1 JUN KIF18B KIF1B KLHDC2 KLHDC3 KRABD3 LAMA5 LOX LOXL1 LPA LTBP1 LTBP2 MAGEA3 MAP7 MEOX2 MFAP1 MFAP2 MFAP3 MFAP5 NUFIP2 OTX1 PATZ1 PAXIP1 PCGF2 PEAK1 PHC3 POLR1A POLR1E POLR2A POLR2I POM121 PRNP PRR14L PRRC2B RAD54L2 RBPMS2 RECQL4 RECQL5 RNF11 RPL10 SECISBP2L SENP5 SLX4IP SMOC1 SOD3 SPRED1 ST14 SUPT7L TAF9B TFAP2C TGFB1 TKTL2 TOP3B TRIM68 TRIP13 TRMT2B TRMT61B TTLL5 WFS1 YRDC ZBED4 ZBTB3 ZBTB34 ZBTB4 ZBTB44 ZBTB9 ZFP41 ZIC2 ZNF136 ZNF235 ZNF253 ZNF273 ZNF282 ZNF324 ZNF407 ZNF408 ZNF430 ZNF440 ZNF444 ZNF45 ZNF460 ZNF492 ZNF518A ZNF550 ZNF620 ZNF627 ZNF696 ZNF724 ZNF737 ZNF74 ZNF746 ZNF747 ZNF76 ZNF764 ZNF77 ZNF8 ZNF865 ZXDB

Column: FSB2-39-e70515-s006.xlsx-158_unique_PPIs-Alias_es_interactor_B_1; FSB2-39-e70515-s006.xlsx-DAVID_Annotation-From
Genes (153): APPBP2 ARID1B ASPH ATF7 ATN1 CBX4 CCDC8 CEP57 CHD8 CHEK1 CILP2 COMMD3-BMI1 CREB5 CUL7 DGCR8 DISC1 DNAJC10 DUSP11 DYRK1A EED EFEMP2 EGFL7 ELN EMILIN1 EMILIN2 EMILIN3 FAM120A FAM76B FBLN1 FBLN5 FBN1 FBN2 FGFR3 FOXF1 FOXF2 FOXG1 FOXK1 GDF11 GFI1B GRN GTSE1 HIC2 HOXA1 HOXB3 HOXC9 HRG IGFL3 IQCN IQSEC1 ITM2B JUN KIF18B KIF1B KLHDC2 KLHDC3 KRABD3 LAMA5 LOX LOXL1 LPA LTBP1 LTBP2 MAGEA3 MAP7 MEOX2 MFAP1 MFAP2 MFAP3 MFAP4 MFAP5 NUFIP2 OTX1 PATZ1 PAXIP1 PCGF2 PEAK1 PHC3 POLR1A POLR1E POLR2A POLR2I POLRMT POM121 PRNP PRR14L PRRC2B RAD54L2 RBPMS2 RECQL4 RECQL5 RNF11 RPL10 SECISBP2L SENP5 SLX4IP SMOC1 SOD3 SPRED1 ST14 SUPT7L TAF9B TFAP2C TGFB1 TKTL2 TOP3B TRIM68 TRIP13 TRMT2B TRMT61B TTLL5 VTN WFS1 YRDC ZBED4 ZBTB3 ZBTB34 ZBTB4 ZBTB44 ZBTB9 ZFP41 ZIC2 ZNF136 ZNF235 ZNF253 ZNF273 ZNF282 ZNF320 ZNF324 ZNF331 ZNF407 ZNF408 ZNF430 ZNF440 ZNF444 ZNF45 ZNF460 ZNF492 ZNF518A ZNF550 ZNF620 ZNF627 ZNF696 ZNF724 ZNF737 ZNF74 ZNF746 ZNF747 ZNF76 ZNF764 ZNF77 ZNF8 ZNF865 ZXDB
